Paper: PMC10665552 (part 1 of 2)
Gene lists read by software from the paper's tables and supplementary files (Rummagene). Names were converted to human gene symbols, whatever the organism studied; row order is not kept.

Column: 41467_2023_43568_MOESM18_ESM.xlsx-Supplementary_Data_15-Unnamed_5
Caption: of genes have the SNPs that are associated with different disease phenotypes (Supplementary Data **15**)  Supplementary Data 15
Genes (123): ABCD1 AFG3L2 AHI1 AKAP6 AMPD2 ANK3 ANKRD11 ARID1B AUTS2 B3GLCT B9D1 BCL11A BRCA2 BTN2A1 CACNA1A CACNA1C CACNA1E CACNA1G CACNB2 CASK CC2D2A CEP290 CEP41 CHD8 CHMP1A CNOT1 CNTNAP2 CNTNAP5 CREBBP CSMD1 CUL3 CWF19L1 DDX3X DEAF1 DLG4 DMD DOCK6 DPP6 EHMT1 ELP4 EP300 FAM177A1 FGFR1 FOXP1 FXR1 GARNL3 GRAMD1B GRIN2A GRIP1 GRM5 GRM7 HCN1 HDAC4 HEPACAM HIVEP2 INPP4A ITIH3 ITPR1 KANSL1 KCNB1 KCND3 KCNN2 KIAA0586 KMT2A KMT2D KMT2E L1CAM LAMB1 MBD5 MECP2 MED13L MEF2C NALCN NEDD4L NFIX NLGN1 NTRK2 OFD1 PACS1 PCLO PHF8 PMM2 POGZ PPP1R13B PPP2R2B PPP2R5C PTEN PTH2R PTPRT PUM1 RARS2 RELN RERE RPGRIP1L RPS6KA2 SATB2 SEPSECS SETBP1 SHANK2 SHANK3 SOX5 SOX6 SPTBN2 STAG1 STARD9 SUFU SYNE1 SYNGAP1 TANC2 TCF20 TCF4 TCF7L2 TMEM67 TPP1 TRANK1 TSC2 TSEN54 VLDLR WSCD2 WWOX ZMIZ1 ZMYND8 ZSWIM6

Column: 41467_2023_43568_MOESM14_ESM.xlsx-Supplementary_Data_11-Unnamed_1
Caption: signals are involved in early and late stages, respectively (Fig. 4f, g; Supplementary Data **11**)  Supplementary Data 11
Genes (357): ACTC1 ADGRV1 AKR7A2 AMER2 ANK3 ANKRD36 ANKRD36C APLP1 ARF5 ARGLU1 ARHGAP12 ARHGAP5 ARL2 ARRDC3 ATAD5 ATM ATP2B1 ATP5F1D ATRX AURKB B2M BARHL1 BASP1 BAZ2B BCLAF1 BHLHE22 BICD1 BIRC5 BLOC1S4 BPTF BTF3 BTG2 C1QBP CALD1 CALM1 CAMK4 CARHSP1 CARMIL1 CBLN1 CCND2 CCNI CCSER2 CCT6A CD99 CDC42EP4 CDK6 CDKN2D CDT1 CENPV CEP170 CHGA CITED2 CKB CLK1 CLTB CLU CMIP CMTM7 CNN3 CNOT7 COMMD3 COTL1 COX6A1 COX7A2 COX8A CPM CRABP1 CRYBG3 CTNNBIP1 CUX1 CYP26A1 CYYR1 DBI DCDC1 DDR1 DDX17 DLL3 DNAJB1 DNER DPY19L3 DRAXIN DST DUSP4 E2F1 EBF1 EBPL ECHDC2 ECI1 EIF1AY EIF2S3 EIF3H EIF4A2 ELAVL1 ELN ENC1 ENO1 FABP7 FAM50A FAP FBLN1 FDFT1 FLRT3 FNBP4 FOXS1 FRMD4B FSCN1 FST FTL FXYD6 GAB1 GABRA2 GADD45A GADD45G GAPDH GDI2 GLRX5 GMPS GNB2 GOLGB1 GPC1 GPM6A GRIA2 GRIA4 GRN GSE1 GTSE1 H1-10 H1-2 H1-3 H1-4 H2AX H2AZ1 H2BC21 H3-3B HACD1 HES6 HEY1 HLA-B HMGA1 HMGB1 HMGB2 HNRNPA3 HNRNPR HNRNPU HSD11B2 HSP90AA1 HSP90AB1 HSPA1A HSPA1B HSPB1 HSPD1 ID2 IDH2 IDI1 IER5 IGF2BP2 IGFBP2 IGFBP5 IGFBPL1 INSIG1 ITM2C JMJD1C JPT1 JUN KAT6B KCNJ6 KHDRBS1 KIF21A KLF7 KMT2C KRT10 LAMP1 LARS1 LDHA LGALS1 LHX1 LLGL1 LPAR6 LRRC75A LRRN3 LUC7L3 LY6E LYST MAB21L1 MAD2L2 MAF1 MARCKSL1 MAZ MCM4 ME2 METRN MGP MIF MLLT11 MSMO1 MTCH1 MXD3 NAV2 NBPF1 NCALD NDN NDP NDST3 NDUFC2 NENF NETO2 NEUROD1 NFIA NFIB NFIC NGFR NHLH1 NHLH2 NICOL1 NIPA2 NIPBL NIPSNAP2 NKAIN3 NME4 NNAT NPDC1 NPM1 NPTX2 NPY NREP NRXN1 NSG1 NSG2 NT5DC2 NTM NTRK2 ODC1 OLA1 PABPC1 PABPC4 PAX6 PCBP4 PCLAF PCM1 PCP4 PCSK1N PCSK2 PDE1C PDGFA PDLIM3 PET100 PHF20L1 PHF3 PIK3R3 PIMREG PLCH1 PLK2 PLTP PNMA1 POLR2E POLR2I PPP1CB PPP1R14B PPP1R14C PPP1R17 PPP2R2C PRKCB PSIP1 PSMB9 PTGDS PTMS PTN PTOV1 RAC1 RAC3 RANBP1 RASD1 RBIS RBP1 RCN2 RFX4 RGS10 RMI2 RNF145 RNF187 ROBO2 RRM2 RSL1D1 RTN4 S100A6 SAC3D1 SCAF11 SDC2 SEC61G SEMA6A SEMA6D SETBP1 SF3B1 SH3GL2 SH3PXD2A SKIC3 SLC25A6 SMARCA5 SMC1A SOSTDC1 SP5 SPAG9 SPC25 SPCS2 SPP1 SRM SRSF9 SSBP4 SSU72 STMN1 SUN2 SYNE2 TAGLN3 TCF4 TMEM258 TMEM59L TMSB10 TMSB15A TOP2A TPBG TPD52 TPI1 TPPP3 TPR TPT1 TRAPPC1 TRIR TSC22D1 TSHZ2 TSPAN5 TTR TUBA1A TUBA1B TUBA1C TUBB TUBB2B TUT4 TYMS UBB UBE2C UBE2S UBE3A UBL5 UCHL1 UQCR10 UQCRB VIM YBX1 YWHAH ZBTB18 ZEB1 ZIC1 ZNF37A ZNF428 ZNF536 ZNF638 ZNF704

Column: 41467_2023_43568_MOESM11_ESM.xlsx-Supplementary_Data_8-Sheet_8_Closing_sites_and_opening_sites_of_Purkinje_Cell_lineage
Caption: and RORB, opened as pseudotime proceeded (Fig. 3b, c, Supplementary Fig. 9c; Supplementary Data **8**)  Supplementary Data 8
Genes (274): ABCA4 ABLIM2 ABTB2 ACCSL ACKR3 ACSL6 ACSS1 ADAMTS1 ADAMTS9 ADGRA3 ADGRB2 ADK AFF1 AHNAK ALK APCDD1 APLNR AQP1 ARK2C ASCL1 ASIC2 ASIC4 BACH2 BARHL2 BCAT1 BHLHE40 BMP7 C10orf67 CARD10 CBLN1 CCDC177 CD82 CD9 CDC14A CDC25B CDC42EP4 CDH4 CDHR3 CDK2AP1 CDK6 CDX1 CECR2 CHD7 CHL1 CLVS1 CLYBL CNPY1 COL16A1 COL27A1 CORO2B CRTAC1 CRYBA4 CSNK1G3 CSRNP1 CSRP1 CTIF CTNND2 CUEDC1 DEPDC1 DLX3 DNAI1 DNAJC27 DPYSL3 EDNRB EFCC1 EFS EIPR1 ELK3 ELN ESRRG EZR FAM124A FAM167A FAT1 FAT3 FBXW7 FGFR1 FGFR2 FLNC FXYD6-FXYD2 FZD10 FZD7 GAB1 GADD45G GBX2 GGCT GHRHR GLI2 GLI3 GPR142 HES1 HMGA2 HS1BP3 HS6ST1 HTR1B ID3 IFFO2 IGDCC3 IGFBPL1 ILDR2 IRX1 IRX5 ITPK1 JAG1 KAZN KCNC4 KCND3 KCNIP3 KCNJ10 KCNK9 KCNT2 KIT KLF13 KLF3 LARS2 LIPG LMO1 LPCAT1 LRIG1 LRP2 LRRN2 LURAP1L LYPD6 M1AP MAF MAN1C1 MCC MEIS1 MEIS2 MIER3 MN1 MSI2 MSX2 MTURN NAV2 NEDD9 NEK7 NEUROD1 NFATC1 NFIB NFIX NHLH1 NKX2-2 NOG NOTCH1 NR2F1 NR4A2 NRN1 NSG2 NTNG2 NTRK2 NUFIP1 OR10H1 PAX2 PCDH18 PCSK5 PDZRN3 PJA1 PKDCC PLEKHA6 PLXNA2 PLXNA4 PMEPA1 PMFBP1 PMP22 POLR3GL POU3F2 POU3F3 POU3F4 PPP2R1B PRAG1 PRDM16 PRDM8 PREX1 PRKCE PROX1 PRTFDC1 PRTG PSAPL1 PTCH1 PTF1A PTN PTPRD PTPRK PTPRN2 PTPRS PXDC1 QKI RAD51B RASSF2 RCN1 RFPL4B RFX4 RGS20 RGS3 RHOU RNF182 RPRM RTL5 RXRA SAFB2 SAMD13 SDC2 SDCCAG8 SERPINH1 SETBP1 SH3BP2 SH3BP4 SHB SLC1A3 SLC22A23 SLC38A12 SLC39A11 SMAD6 SMOX SORCS2 SOX1 SOX13 SOX2 SOX6 SOX9 SPATA6 SPRY1 SPSB4 SRGAP3 SSBP3 ST3GAL1 STPG4 STRA6 SUSD6 SYNJ2 TCF4 TCF7L1 TEAD1 TGIF1 THADA TLE1 TMCC3 TMEM108 TMEM131L TMEM200C TMEM220 TMEM235 TMTC4 TNS3 TPRA1 TRAPPC9 TSNARE1 TTC28 TTC7B TTYH2 TULP1 UBIAD1 UCP2 USP2 VAC14 VAV2 VGLL3 WHRN WNT5A WNT5B WNT7A XYLT1 YAP1 ZBTB16 ZCCHC24 ZFP36L2 ZFPM2 ZIC3 ZIC4 ZIC5 ZNF438 ZNF521 ZNF536

Column: 41467_2023_43568_MOESM17_ESM.xlsx-Supplementary_Data_14-Sheet_14_Disease-associated_genes_in_the_cerebellum
Caption: disorder (ASD), medulloblastoma and bipolar disorder (Fig. 6a, b, Supplementary Fig. 12; Supplementary Data **14**)  Supplementary Data 14
Genes (751): ABCD1 ACOT4 ACP6 ACSL4 ACTB ACTL6B ADAM22 ADARB1 ADAT3 ADNP AFF2 AFG2A AFG3L2 AGA AGO1 AHCTF1 AHDC1 AHI1 AHSG AKAP6 ALDH18A1 ALDH4A1 ALDH5A1 ALDH7A1 ALG13 ALG3 AMFR AMOT AMPD2 ANK2 ANK3 ANKH ANKLE2 ANKRD11 ANKRD17 ANO5 AP2M1 AP3B1 AP3B2 AP4B1 AP4M1 AP4S1 APOB AQP4 ARFGEF1 ARFGEF2 ARHGEF10L ARHGEF26 ARHGEF9 ARID1A ARID1B ARID2 ARIH1 ARSA ARX ASH1L ASH2L ASPA ASPM ASXL1 ASXL3 ATP1A1 ATP2B3 ATP6V1A ATP7A ATRX ATXN2L AUTS2 B9D1 BBS10 BBS9 BCKDHA BCKDK BCL11A BCOR BCORL1 BCS1L BEGAIN BOD1 BPTF BRAF BRAT1 BRCA2 BRD4 BRF1 BRPF1 BRSK2 BRWD3 BTD C12orf57 C19orf12 C22orf31 CA5B CACNA1A CACNA1B CACNA1C CACNA1D CACNA1E CACNA1G CACNG7 CAD CAMK2A CAMK2B CAMK2G CAMTA1 CAPZA2 CASK CBL CBS CC2D1A CC2D2A CCDC82 CDH5 CDK13 CDK16 CDK20 CDKL5 CELSR2 CEP290 CEP97 CERS2 CERT1 CHAF1B CHAMP1 CHD1 CHD2 CHD3 CHD4 CHD5 CHD8 CHMP2A CHRNA2 CHRNA4 CHRNB2 CIC CIDEC CINP CIT CKAP2L CLCN4 CLDN11 CLN3 CLN8 CLTC CNKSR2 CNOT1 CNOT3 CNP CNTNAP2 CNTNAP5 COL11A2 COL23A1 COL2A1 COL6A3 COL9A2 COPB1 CPAP CPS1 CRADD CRB1 CRBN CREBBP CSNK2A1 CSNK2B CSTB CTBP1 CTCF CTNNB1 CTSD CUL3 CUL4B CWF19L1 CYB5R3 CYFIP2 CYP27A1 CYP27C1 CYP2U1 DACT3 DCAF6 DCX DDX23 DDX3X DDX47 DDX54 DEAF1 DENND5A DEPDC5 DHX16 DHX30 DHX34 DHX37 DKK3 DLG3 DLG4 DMD DNAH3 DNM1 DNMT3A DOCK6 DOCK8 DONSON DPH2 DPP6 DSCAM DSCAML1 DSG2 DSP DYNC1H1 DYNC2H1 DYRK1A EBF3 EEF1A2 EEF1B2 EEF1D EFHC2 EFTUD2 EHMT1 EI24 EIF3F EIF4A2 EIF4EBP1 ELP2 EMC10 EMILIN3 EP300 EPM2A FAM177A1 FANCD2 FBN2 FBXO11 FERRY3 FGD1 FHIP2A FKBP8 FLNA FMN2 FMR1 FOSL2 FOXG1 FOXP1 FOXP2 FTCD FUCA1 FXR1 FYRD1 GABBR2 GABRA1 GABRB2 GABRB3 GABRG2 GALC GAMT GAN GARNL3 GATAD2B GATM GBA2 GCDH GCH1 GDI1 GFAP GFOD2 GJA1 GJC2 GLI2 GLT8D2 GNAI1 GNAO1 GNAS GNB1 GNS GOLPH3 GPC3 GPRASP1 GPT2 GRAMD1B GRB14 GRIA1 GRIA3 GRIA4 GRIK2 GRIN1 GRIN2A GRIN2B GRIN2D GRIP1 GRM7 GTPBP3 GUCA2A GUSB H1-4 H2AC6 HCCS HCFC1 HCN1 HDAC4 HDAC8 HDLBP HECW2 HEPACAM HERC1 HERC2 HEXA HGSNAT HIVEP2 HK1 HNRNPK HNRNPU HOXA1 HRAS HUWE1 IGF1R IL1RAPL1 INO80 INPP4A INPP5K IQSEC1 IQSEC2 IRF2BPL ITGB6 ITPA ITPR1 ITPR2 KANK1 KANSL1 KAT6A KAT6B KCNA2 KCNB1 KCND3 KCNH1 KCNJ10 KCNK3 KCNK4 KCNMA1 KCNN2 KCNQ2 KCNQ3 KCNQ5 KCTD19 KDM1A KDM5A KDM5B KDM5C KDM6A KIDINS220 KIF11 KIF16B KIF1A KIF1B KIF1C KIF7 KIRREL3 KLHL20 KMT2A KMT2C KMT2D KMT2E KPTN L1CAM LAMA2 LAMB1 LAMC3 LAMP2 LAS1L LGI1 LHFPL5 LINGO1 LONP1 LRATD1 LRP2 LRPPRC LRRC7 LSS LYSET MACF1 MAF MAGEL2 MAN1B1 MAN2B1 MANBA MAOA MAP2K1 MAP4K4 MAPK1 MAPK8IP3 MBD5 MBOAT7 MCOLN1 MCPH1 MDGA2 MECP2 MED12 MED12L MED13L MED17 MED23 MED27 MEF2C MEIS2 MET METTL5 MFSD2A MFSD8 MITF MLYCD MOCS1 MPP4 MPZ MROH6 MRPL41 MSI1 MSL3 MTF1 MTHFR MTOR MTR MYO5A MYOCD MYT1 MYT1L NAA10 NAA15 NACC1 NAGLU NALCN NBEA NCDN NCOR1 NDE1 NDST1 NDUFS6 NDUFS7 NEDD4L NEU3 NEXMIF NF1 NF2 NFIB NFIX NGLY1 NHS NIPBL NLGN3 NLGN4X NOVA2 NPC1 NPR2 NPRL3 NRXN1 NRXN2 NRXN3 NSD1 NSD2 NSDHL NSUN2 NTRK1 NTRK2 NUDT2 NUP133 NUP205 NUS1 OCRL OFD1 OGT OTOG OTUD6B P4HTM PACS1 PACS2 PAFAH1B1 PAH PAK1 PAK3 PALS1 PAQR6 PAX3 PAX6 PAXX PBX1 PCDH19 PCDHB4 PDE2A PDE4D PDHA1 PDIA3 PDX1 PGAP1 PHC1 PHF3 PHF6 PHF8 PHIP PHLPP1 PIGA PIGL PIGN PIGO PIGV PIK3R2 PLAC8L1 PLEKHB2 PLP1 PLXNA1 PMM2 PNKP PNPLA6 POGZ POLG POMGNT1 POMT1 POMT2 POU3F3 PPM1D PPP1CB PPP1R12A PPP2R1A PPP2R5C PPP2R5D PPP3CA PPT1 PQBP1 PRICKLE1 PRKAR1A PRKG1 PRMT7 PRPF40A PRR12 PRRT2 PRSS12 PSPH PTCHD1 PTEN PTH2R PTPN11 PTPN4 PTPRD PTPRT PUF60 PUM1 PUM2 PURA QRICH1 RAB11A RAB39B RAB3GAP1 RAB3GAP2 RABGAP1L RAC1 RAC3 RAI1 RALA RALGAPB RANBP10 RARS2 RASA2 RBMX RELN RERE RLIM ROBO1 RORA RPS6KA3 RUSC2 SACK1H SAMD9L SATB1 SATB2 SBDS SCAPER SCN1A SCN2A SCN3A SCN8A SEC24D SET SETBP1 SETD1A SETD2 SETD5 SETDB2 SGSH SHANK2 SHANK3 SHROOM4 SIAH1 SIDT1 SIN3A SIX3 SKI SLC12A2 SLC16A2 SLC19A3 SLC1A1 SLC22A23 SLC25A15 SLC25A16 SLC2A1 SLC45A1 SLC46A1 SLC6A1 SLC6A20 SLC6A8 SLC9A6 SLITRK3 SMAD4 SMARCA2 SMARCA4 SMARCB1 SMARCC2 SMARCE1 SMC1A SMC3 SMPD1 SMPD2 SMS SNAP25 SNX11 SON SOS1 SOX11 SOX4 SOX5 SOX6 SPAG9 SPECC1L SPG11 SPG7 SPTAN1 SPTBN2 SRCAP SRGAP2 ST3GAL3 ST3GAL5 STAG1 STEEP1 STIL STK11 STXBP1 STYXL1 SVIP SYN1 SYNCRIP SYNE1 SYNGAP1 SYPL1 SYT1 SZT2 TAB2 TAF1 TAF6 TAF9B TANC1 TANC2 TANGO2 TAOK1 TAPBPL TBC1D24 TBCK TBL1XR1 TBR1 TCF12 TCF20 TCF4 TCF7L2 TECPR2 TET3 TEX12 TFE3 TGFB2 THOC2 TLK2 TMC1 TMEM67 TMPRSS12 TNNI2 TNPO3 TNRC6C TPCN2 TPO TPP1 TPR TRAF7 TRAPPC10 TRAPPC11 TRAPPC2L TRAPPC9 TRIM72 TRIO TRIP12 TRPC5 TRPM3 TRRAP TSC2 TSLIG3A TSPAN7 TTC8 TTN TUBA1A TUSC3 U2AF2 UBE3A UBTF UFSP2 UHMK1 UNC13A UNC80 UPF1 UPF3B USP27X USP50 USP9X VAMP2 VCF1 VEZF1 VLDLR VPS13B WAC WASF1 WDFY3 WDR19 WDR26 WDR37 WDR45 WDR62 WDR81 WSCD2 ZBED8L ZBTB10 ZBTB18 ZBTB20 ZBTB46 ZC4H2 ZDHHC9 ZEB2 ZFP30 ZFR ZFTRAF1 ZFYVE26 ZKSCAN1 ZMIZ1 ZMYM3 ZMYND11 ZMYND8 ZNF142 ZNF148 ZNF292 ZNF462 ZNF526 ZNF711 ZSWIM6

Column: 41467_2023_43568_MOESM17_ESM.xlsx-Supplementary_Data_14-Unnamed_1
Caption: disorder (ASD), medulloblastoma and bipolar disorder (Fig. 6a, b, Supplementary Fig. 12; Supplementary Data **14**)  Supplementary Data 14
Genes (191): ACACB ACHE ADCY3 ADNP AGAP2 AKAP9 ANK2 ANKRD11 APH1A ARHGAP11A ARHGEF9 ARID1B ASH1L ASXL1 ASXL3 ATP10A BCL11A BIRC6 BTRC CACNA2D3 CACNB2 CAPN12 CCIN CCSER1 CDK13 CEP41 CHD2 CHD8 CIC CLASP1 CLSTN3 CMPK2 CNOT3 CNTNAP2 CSMD1 CTCF CTTNBP2 CUL3 DDX3X DIP2C DMXL2 DNMT3A DPP3 DSCAM DYNC1H1 DYRK1A EHMT1 ELP4 ERBIN ETFB FAM47A FASN FBXO11 FBXW12 FOXP1 GABRB3 GIGYF1 GIMAP8 GLO1 GNB1 GRIA1 GRIN2B GRM5 ILF2 INTS6 IQSEC2 ITIH3 JMJD1C KAT6A KATNAL2 KCNK9 KCNS3 KDM5B KDM6B KIRREL3 KMT2C KMT2E KMT5B LAMB1 LARP4B LZTR1 MAP1B MAP2K1 MBD5 MCM3AP MECP2 MED13 MED13L MEF2C METTL26 MFRP MLANA MYO5A MYO9B MYT1 MYT1L NAA15 NALCN NCKAP1 NEXMIF NLGN1 NLGN3 NLGN4X NR3C2 NR4A2 NRXN1 NUAK1 P2RX5 PAFAH1B3 PAX5 PCDH11X PCM1 PHF2 PHF3 PLCD4 POGZ POMGNT1 PPP1R13B PRB4 PRKAR1B PTCHD1 PTEN PTK7 PTMS PTPRT PYHIN1 RANBP17 RAPGEF4 RERE RIMS1 RNF135 RPL10 RPS6KA2 RRP8 S100G SATB2 SBF1 SCN2A SDK1 SETD5 SHANK2 SHANK3 SLC6A1 SLC9A9 SLITRK5 SMARCC2 SMC3 SMG9 SMURF1 SNRPN SNURF SPAST SPG11 SRSF11 STARD9 STXBP1 SYNCRIP SYNGAP1 TAF1C TAF6 TANC2 TBL1XR1 TBR1 TCF7L2 THBS1 TLK2 TMEM39B TMLHE TNRC6B TNXB TOP1 TOP2B TRANK1 TRIM31 TRIM33 TRIP12 TRRAP TSC1 TSC2 TSLIG3C TSPAN4 TUB UBN2 UIMC1 UPF2 USP45 WAC WDFY3 WDR93 ZC3H11A ZNF559

Column: 41467_2023_43568_MOESM17_ESM.xlsx-Supplementary_Data_14-Unnamed_2
Caption: disorder (ASD), medulloblastoma and bipolar disorder (Fig. 6a, b, Supplementary Fig. 12; Supplementary Data **14**)  Supplementary Data 14
Genes (34): AHDC1 ARID1A ATAD3A AUTS2 BCL11A BCOR CASK DDX3X DKC1 FGFR1 FLG FOXP1 FZD3 KCTD3 KIAA0586 KIF4A L1CAM MACF1 OPHN1 OXR1 PLA2G6 PMM2 RARS2 SEMA6B SETD2 SPTAN1 STXBP1 TMLHE TSEN54 TUBA1A TUBB2A USH2A VLDLR WDR37

Column: 41467_2023_43568_MOESM17_ESM.xlsx-Supplementary_Data_14-Unnamed_3
Caption: disorder (ASD), medulloblastoma and bipolar disorder (Fig. 6a, b, Supplementary Fig. 12; Supplementary Data **14**)  Supplementary Data 14
Genes (61): ABCA4 AHI1 ARL13B ARL3 ARMC9 B9D1 B9D2 C2CD3 CAV3 CBY1 CC2D2A CEP104 CEP120 CEP164 CEP290 CEP41 CEP83 CPLANE1 CRYGD CSPP1 EXOC8 FAM149B1 HYLS1 IFT140 IFT172 IFT38 IFT74 INPP5E KATNIP KIAA0586 KIAA0753 KIF7 LRRC34 MICALL2 MKS1 NPHP1 NPHP4 OFD1 PDE6D PDPR PIBF1 PKD2 RPE65 RPGRIP1L SLC30A7 SMAD6 SUFU TCTN1 TCTN2 TCTN3 TMEM107 TMEM138 TMEM17 TMEM216 TMEM218 TMEM231 TMEM237 TMEM67 TTC21B WDPCP ZNF423

Column: 41467_2023_43568_MOESM17_ESM.xlsx-Supplementary_Data_14-Unnamed_4
Caption: disorder (ASD), medulloblastoma and bipolar disorder (Fig. 6a, b, Supplementary Fig. 12; Supplementary Data **14**)  Supplementary Data 14
Genes (25): AMPD2 ATAD3A ATOH1 CDC40 CHMP1A CLP1 COASY EXOSC3 EXOSC8 EXOSC9 MINPP1 PCLO PPIL1 RARS2 SEPSECS SLC25A46 TBC1D23 TOE1 TSEN15 TSEN2 TSEN34 TSEN54 VPS51 VPS53 VRK1

Column: 41467_2023_43568_MOESM17_ESM.xlsx-Supplementary_Data_14-Unnamed_5
Caption: disorder (ASD), medulloblastoma and bipolar disorder (Fig. 6a, b, Supplementary Fig. 12; Supplementary Data **14**)  Supplementary Data 14
Genes (75): ALPK2 APC ARID1A BAP1 BCOR BRCA2 CACNA1D CDH1 CHD7 CLTCL1 CREBBP CSNK2B CTCF CTDNEP1 CTNNB1 DDX3X DDX60 DEPDC5 DICER1 DNAH14 DYNC1H1 EP300 FAP FBXW7 FCRL2 FGFR1 FOXO3 GABRG1 GPAM GPS2 HDAC9 IDH1 IFIT3 IRX2 KAT6A KDM4C KDM6A KIF7 LDB1 LRRK1 LRRK2 MAST4 MSH6 MYCN NCAPD3 NLRP5 NONO NRAS NRP1 OTOF PARP2 PCDHGB3 PFKP PIK3CA PRKAG2 PRKAR1A PRLR PTCH1 PTCH2 RAB11FIP1 RB1 RET SF3B1 SF3B2 SMARCA4 SMO SUFU TBR1 TP53 TPO TTN WDFY3 WDFY4 WRN ZMYM3

Column: 41467_2023_43568_MOESM17_ESM.xlsx-Supplementary_Data_14-Unnamed_6
Caption: disorder (ASD), medulloblastoma and bipolar disorder (Fig. 6a, b, Supplementary Fig. 12; Supplementary Data **14**)  Supplementary Data 14
Genes (62): ADRA2A ADRB2 AKT1 ANK3 ATP8B3 BDNF BMAL1 BNIPL BTN2A1 CACNA1C CAMK2A CHRM1 CHRNA4 CHRNA7 CLCN2 CLOCK COMT DAOA DISC1 DRD1 DRD2 DRD3 DRD4 DTNBP1 EBNA1BP2 EGFR EMILIN3 ERBB4 ESR1 FKBP2 GABRA5 GRIA1 GRIN1 GRIN2A GRIN2B GRM7 HTR1A HTR2A HTR2C HTR7 JPH3 MAOA MAOB MTHFR NCAM1 NRG1 NTRK2 PLEC RGS4 RORB RXRG SCAP SCN2A SF3B1 SLC6A3 SLC6A4 SORT1 TAOK2 THSD7A TPH1 TPH2 WSCD2

Column: 41467_2023_43568_MOESM17_ESM.xlsx-Supplementary_Data_14-Unnamed_7
Caption: disorder (ASD), medulloblastoma and bipolar disorder (Fig. 6a, b, Supplementary Fig. 12; Supplementary Data **14**)  Supplementary Data 14
Genes (62): ABCB7 AFG3L2 AMER1 ANO10 ATG5 ATG7 ATM ATP2B3 ATXN1 ATXN10 ATXN2 ATXN7 CACNA1A CACNA1G CCDC88C COA7 CWF19L1 DAB1 EEF2 ELOVL4 ELOVL5 FAT2 FGF14 GDAP2 GRID2 GRM1 ITPR1 KCNC3 KCND3 LAMA4 MME NHSL2 NOP56 PDYN PHKA1 PITRM1 PLD3 PMPCA PPP2R2B PRKCG PRX PUM1 SCYL1 SETX SNX14 SPTBN2 STUB1 SYNE1 SYT14 TBP TDP1 TDP2 THG1L TMEM240 TPP1 TRPC3 TTBK2 UBA5 VPS41 VWA3B WWOX XRCC1

Column: 41467_2023_43568_MOESM10_ESM.xlsx-Supplementary_Data_7-Unnamed_1
Caption: the PCA algorithm (Progenitor 1-Progenitor 8) (Fig. 2d, Supplementary Fig. 6d, e; Supplementary Data **7**)  Supplementary Data 7
Genes (543): AAMDC ACAT2 ACOT7 ADAMTS6 AFDN AK1 ALDH1A3 ANK3 ANKS1B ANP32B APLP1 APOE APOLD1 APRT ARHGAP11A ARHGAP11B ARHGAP21 ARK2C ARL4A ARL6IP1 ASAP1 ASCL1 ASF1B ASPM ASS1 ATP1A2 ATP1B1 ATP6V1G1 AURKA AURKB B2M BAALC BARHL1 BCAN BCL7A BTBD17 BTG1 BTG3 BUB1 BUB3 CA12 CALM1 CALM2 CALM3 CAV1 CCN1 CCN2 CCNA1 CCNA2 CCNB1 CCNB2 CCND1 CCND2 CCNG1 CCSER2 CD59 CD63 CD9 CD99 CDCA3 CDCA5 CDCA8 CDK1 CDKN2C CDKN2D CDKN3 CDO1 CDT1 CELF4 CENPA CENPE CENPF CENPM CENPW CEP70 CETN2 CHAF1A CHGA CHRDL1 CITED2 CKAP2 CKAP2L CKAP5 CKS1B CKS2 CLDN10 CLIP1 CLSPN CLU CLYBL CNTNAP2 COCH COL9A2 CORO1C COTL1 COX7C CPE CRABP2 CRACR2B CRIP1 CRYAB CSRP2 CST3 CXADR CXCR4 CYB5A CYP26B1 CYYR1 DBI DCLK1 DCLK2 DCTN3 DCXR DDAH1 DDAH2 DDR1 DDX31 DDX5 DEK DENND2B DHCR7 DHFR DKK3 DLGAP5 DLL1 DLL3 DNER DNPH1 DPYSL3 DRAXIN DUSP26 DUT DYNC2I2 DYNLL1 E2F1 ECT2 EDNRB EEF1A1 EEF1B2 EFNB3 EGFR EIF3E ELAVL2 ELAVL3 ELAVL4 ELN ELP4 EMP1 EMP3 ENO2 EOMES EPHB1 ETFB FABP5 FABP7 FADS1 FAM107A FBL FBLN1 FBXW7 FDFT1 FEN1 FEZ1 FGFBP3 FGFR1 FHL1 FIBIN FOS FOXJ1 FRMD4A FRMD4B FRZB FST GAD2 GADD45A GADD45G GAP43 GCSH GFAP GFRA2 GINS2 GLUD1 GLUL GNG11 GNG3 GNG4 GNG5 GPM6A GPM6B GPSM2 GRIA2 GRID2 GRIK1 GSN GSTP1 GTSE1 GYG1 H1-2 H1-3 H1-4 H1-5 H2AC14 H2AC20 H2AX H4C3 HBA1 HBA2 HBG1 HBG2 HELLS HES1 HES4 HES5 HES6 HHIP HIRIP3 HLA-B HMGB2 HMGB3 HMGN3 HMMR HNRNPA1 HPCAL1 HPRT1 HSD17B11 HSP90B1 HSPA1A HSPA1B HSPB1 HSPD1 HYLS1 ID1 ID2 ID3 ID4 IFITM3 IGFBP2 IGFBP5 INKA2 INSIG1 INSM1 ISYNA1 ITM2B ITM2C JADE1 JAM3 JPT1 KCNIP4 KCNJ6 KCNK1 KIF18A KIF20A KIF20B KIF21A KIF22 KIF2C KIF4A KIF5C KIF9 KIRREL2 KNSTRN KPNA2 LCAT LDHA LGALS1 LHX1 LIG1 LITAF LRRN3 LSM5 LUZP2 LY6E LY6H LYPD1 MAB21L1 MACROH2A1 MACROH2A2 MAD2L1 MAGEH1 MAGI1 MAP1B MAP2K5 MARCKSL1 MASP1 MCM7 MDFI MDK MEST METRN MFAP2 MFAP4 MFGE8 MGP MGST1 MIMS2 MIS18BP1 MKI67 MLLT11 MLLT3 MRAP2 MRLN MSI1 MSX1 MT-CO1 MT-CO3 MT-ND1 MT-ND2 MT1X MT2A MT3 MTHFD2 MXD3 MYL6 MYL6B MZT1 MZT2A NACA NAPA NBEAL1 NCKAP5 NDRG2 NDUFB2 NEK2 NES NETO2 NEUROD1 NEUROD4 NEUROG1 NGFR NHLH1 NHLH2 NKAIN3 NKAIN4 NMU NNAT NOP53 NOVA1 NPTX2 NPY NRN1 NTM NTRK2 NTRK3 NUCKS1 NUDCD2 NUF2 NUSAP1 OCIAD2 OTX2 PA2G4 PAFAH1B3 PAX3 PAX6 PBK PBX1 PCBP4 PCDH9 PCLAF PCNA PCSK1N PCSK9 PDE1C PDLIM1 PDLIM3 PDLIM7 PDPN PEA15 PEG10 PHGDH PHLDA1 PHYHIPL PIF1 PIMREG PIN1 PKM PKMYT1 PLCH2 PLIN3 PLK1 PLK3 PLP1 PLP2 PLPP3 PLPPR1 PLTP PLXNA2 PMAIP1 PON2 POU3F2 PPP1R14B PPP1R14C PPP1R17 PRDM13 PRDX1 PRDX2 PRKDC PRR11 PSAT1 PTMA PTMS PTN PTPRS PTPRZ1 PTTG1 QKI QSER1 RAB26 RACGAP1 RAD21 RAD51AP1 RARRES2 RBFOX2 RBFOX3 RBMX RBP1 REXO2 RFX4 RGMA RGS16 RGS17 RHOC RNASEH2A RNASET2 ROBO2 RPL10A RPL12 RPL13 RPL13A RPL14 RPL17 RPL23 RPL26 RPL29 RPL31 RPL34 RPL35A RPL36 RPL36A RPL39 RPL4 RPL41 RPL5 RPLP0 RPS12 RPS14 RPS18 RPS19 RPS2 RPS21 RPS23 RPS24 RPS3 RPS3A RPS4X RPS4Y1 RPS5 RRM1 RRM2 RSPO2 RSPO3 RTKN2 RTN3 S100B SACK1D SCG3 SCG5 SCRG1 SELENOP SERPINE2 SEZ6L2 SFRP1 SGO1 SGO2 SH3BGRL3 SH3GL2 SLBP SLFN13 SLIT2 SLN SMCO4 SNAP25 SORBS2 SOX11 SOX2 SOX4 SP5 SPARC SPARCL1 SPRY1 SRGAP3 SSTR2 STK17A STMN2 STMN4 STOM SYNE2 TAGLN3 TCF12 TCF4 TERF2IP TFAP2A TFAP2B TFDP2 TFPI TK1 TMBIM6 TMEFF2 TMEM123 TMEM59L TMEM9B TMSB10 TMSB15A TMSB4X TNC TOP2A TPBG TPPP3 TPX2 TRIM69 TROAP TSPAN13 TTK TTYH1 TUBA1C TUBB2A TUBB4B TUBB6 TYMS UBALD2 UBE2C UBE2S UBE2T UQCRH VAMP5 VIM VWA5A WLS WNT2B ZBTB20 ZFP36L1 ZFP36L2 ZNF385A ZWINT

Column: 41467_2023_43568_MOESM12_ESM.xlsx-Supplementary_Data_9-Unnamed_1
Caption: cells to examine the transcription networks regulating Purkinje cell development (Fig. 3a, Supplementary Fig. **9**)  Supplementary Data 9
Genes (294): ABCC12 ABRACL ADARB1 ADCY1 ADCY3 ADNP2 ADORA1 ANK1 ANK2 ANO1 ANO7 AOAH AOPEP ARFGEF3 ARG2 ARHGEF3 ARMS2 ARRB1 ASCL2 B3GAT2 BCAT1 BNIP5 BRINP1 BRINP2 BTBD8 BUB1B-PAK6 C11orf87 C17orf107 C2orf15 CA8 CACNB4 CACNG2 CALB1 CALML3 CALY CAMK2A CAPN14 CCDC184 CD37 CDH12 CDH18 CDH4 CDS1 CECR2 CELF6 CFAP73 CHN1 CHN2 CHRNE CHST15 CLUL1 CNNM1 CNTNAP4 CNTNAP5 COL24A1 COL4A1 COL4A2 COMTD1 CPAMD8 CPXM2 CRTAM CTTNBP2 CYP4X1 CYRIA CYTH1 DAB1 DDX3Y DES DHRS3 DIRAS2 DLGAP3 DLGAP4 DNAH6 DPP10 DYRK3 ECEL1 ELMOD1 ENPP5 EPHA10 EPHA3 EPHA4 EPHA5 EPHA8 ESRP1 ESRRB F11R FAM117A FAM174B FAM228B FAM78B FBN1 FBXO41 FGD4 FGF3 FGF9 FLRT2 FOXP1 FOXP2 FOXP4 FRAT1 GABBR2 GABRB2 GABRG1 GAD1 GAD2 GALNTL6 GALR1 GAST GFRA1 GLRA3 GLS2 GNPDA1 GPR12 GPR139 GPR149 GPR26 GPR39 GRB14 GRIA1 GRIN1 GRIP1 GRM7 HAS2 HCN4 HMGCLL1 HPCAL4 HRH2 HS3ST2 HTRA1 IFT81 IGFBP3 INA INSYN2B IQUB ITPR1 JAK3 JAKMIP2 KCNA6 KCNB1 KCNIP1 KCNIP4 KCNK10 KCNK15 KCNK2 KCNMA1 KCNN2 KCNQ3 KCTD16 KLHL1 LENG9 LHX5 LMO1 LPL LRGUK LRRC3B LRRC7 LSM11 LTBP4 LY6H LYPD1 MAGEL2 MAL2 MAP3K9 MFAP5 MRPS24 MUC12 MYT1L NDNF NEK10 NEK2 NELL1 NLGN4Y NPAS4 NPM2 NRG1 NRXN1 NRXN3 NSG1 NSG2 NTM NUP93 OPCML OR7A17 OTUD3 PADI2 PCOLCE2 PCP4 PCP4L1 PDCD10 PDE1B PDE1C PDE4A PDE4B PDE4D PDE4DIP PHACTR3 PID1 PIGM PITRM1 PLXNA4 PNMA8B PPP1R16B PPP2R2B PRMT8 PRRT4 PSD3 PTGER3 PTPN5 PTPRE R3HDM1 RABGAP1L RAD54B RAPGEF5 RASGEF1A RASGEF1B RBFOX2 RBMS1 RCAN2 REEP1 RFX8 RHEBL1 RHOV RIF1 RNASEL RND3 RORA RORB RTN1 RUSC2 S100A8 SCRT2 SDC1 SDC3 SEMA3F SERPINA11 SERPINI1 SEZ6 SF3B6 SGIP1 SHANK2 SHH SHISA2 SHISA6 SHISA9 SIAH3 SKOR2 SLA SLC12A5 SLC1A1 SLC1A6 SLC23A2 SLC30A10 SLC32A1 SLC45A4 SLC67A2 SLC6A17 SLC6A7 SNRPN SORBS2 SPMIP5 SPOCK3 SRRM3 STEAP2 STK32A STX18 SYBU SYN3 SYT16 SYT2 TAAR8 TAPBPL TBC1D1 TFAP2A THY1 TMEM182 TMSB4Y TMTC1 TP53AIP1 TP53RK TRAK1 TRPM3 TSGA10 TSPAN2 UCHL1 UPK2 UTY VAV3 VOPP1 VSIG10L WEE2 WNT7A ZBTB38 ZNF385A ZNF423

Column: 41467_2023_43568_MOESM12_ESM.xlsx-Supplementary_Data_9-Unnamed_4
Caption: cells to examine the transcription networks regulating Purkinje cell development (Fig. 3a, Supplementary Fig. **9**)  Supplementary Data 9
Genes (281): ABCC12 ABHD12B ABRACL ADARB1 ADCY1 ADCY3 ADNP2 ADORA1 ANK1 ANO1 ANO7 AOAH AOPEP ARFGEF3 ARG2 ARHGEF12 ARHGEF3 ARMS2 ARRDC2 ASCL2 B3GAT2 BCAT1 BNIP5 BRINP1 BRINP2 BTBD8 BUB1B-PAK6 C11orf87 C17orf107 C2orf15 CA8 CACNB4 CALB1 CALML3 CALY CAMK2A CAPN14 CCDC184 CD37 CDH12 CDH18 CDH4 CDS1 CECR2 CELF6 CFAP73 CHN1 CHN2 CHRNE CHST15 CLUL1 CNNM1 CNTNAP4 CNTNAP5 COL24A1 COL4A2 COMTD1 CPAMD8 CPXM2 CRTAM CTTNBP2 CYP4X1 CYRIA CYTH1 DAB1 DDX3Y DES DHRS3 DIRAS2 DLG2 DLGAP3 DLGAP4 DNAH6 DPP10 DYRK3 ECEL1 ELMOD1 ENPP5 EPHA10 EPHA3 EPHA4 EPHA5 EPHA8 ESRP1 ESRRB F11R FAM117A FAM174B FAM78B FBN1 FBXO41 FGD4 FGF3 FGF9 FLRT2 FOXP1 FOXP2 G6PC2 GABRB2 GABRG1 GAD1 GAD2 GALNTL6 GALR1 GAST GFRA1 GLS2 GNPDA1 GPR12 GPR139 GPR149 GPR21 GPR26 GPR39 GRB14 GRIA1 GRIN1 GRIP1 GRM7 HAS2 HCN3 HMGCLL1 HPCAL4 HRH2 HS3ST2 IFT81 IGFBP3 INA IQUB ITPR1 JAK3 JAKMIP2 KCNA6 KCNB1 KCNIP4 KCNK10 KCNK15 KCNK2 KCNMA1 KCNQ3 KCTD16 KLHL1 LENG9 LMO1 LPL LRGUK LRRC3B LRRC7 LSM11 LTBP4 LY6H LYPD1 MAGEL2 MAL2 MAP3K9 MFAP5 MRPS24 MUC12 MYO3B MYT1L NDNF NEK2 NELL1 NLGN4Y NOL4 NPAS4 NPM2 NRG1 NRP2 NRXN1 NRXN3 NSG1 NSG2 NTM NUP93 OPCML OR7A17 OTUD3 PADI2 PCOLCE2 PCP4 PCP4L1 PDE1C PDE4A PDE4B PDE4D PDE4DIP PHACTR3 PID1 PIGM PIK3CG PITRM1 PLXNA4 PNMA8B PPP1R16B PPP2R2B PRMT8 PSD3 PTGER3 PTPN5 PTPRE R3HDM1 RABGAP1L RAD54B RAPGEF5 RASGEF1A RASGEF1B RBFOX2 RBMS1 RCAN2 REEP1 RFX8 RHEBL1 RHOV RIF1 RNASEL RND3 RORA RORB RTN1 RUSC2 SCN2A SDC1 SDC3 SEMA3F SERPINA11 SEZ6 SF3B6 SGIP1 SHANK2 SHH SIAH3 SKOR2 SLA SLC12A5 SLC1A1 SLC1A6 SLC23A2 SLC30A10 SLC32A1 SLC45A4 SLC67A2 SLC6A17 SLC6A7 SMIM18 SNRPN SORBS2 SPMIP5 SPOCK3 SSTR1 STEAP2 STK32A STMN2 STX18 SYBU SYN3 SYT16 SYT2 TAPBPL TBC1D1 TFAP2A THY1 TMEM182 TMTC1 TP53AIP1 TP53RK TRAK1 TRPM3 TSGA10 TSPAN2 UCHL1 UPK2 UTY VAV3 VOPP1 VSIG10L WEE2 ZBTB38 ZFHX4 ZNF385A ZNF423
